Source: Rummagene, which extracts columns of genes from supplementary tables. Genes are given as human symbols even where the study used another organism, and not in the table's order.

Genes (13): PER1, TPH1, BMAL1, PER2, CRY2, CLOCK, PER3, TPH2, NPAS2, MTNR1B, MTNR1A, AANAT, DDC
Column: v1.xml-Table_3-Gene

Paper: PMC5907928
